Paper: PMC4427802
Source: Rummagene, which extracts columns of genes from supplementary tables. Genes are given as human symbols even where the study used another organism, and not in the table's order.

Column: DM2015-105358.nxml--Protein_names
Caption: observed abundance for the serum samples from CCA patients comparing to the BBTD controls (**Table 2**)  A list of differentially expressed serum proteins between CCA and BBTDs. The protein expression measurements were averaged and represented as log2-transformed intensity values with standard deviation. The P values are also indicatedCCA > BBTDABHD11—COG7DHDDSMLH1EIF3JFAM19A5HBZV4-34IGKIL16KIAA0321KIAA0612KIAA0896MAGED4BNXF3PAXBP1LOC390791PLEKHO2PLEKHM2RBAKPTPRGRPS10NOB1VAT1TRAC-1CCA < BBTDGCATALBSERPINA1A2MAGTapo AIIAPOBARID5BBAZ2C1orf87PDEAChain D, The Nucleosome Containing A Testis-Specific Histone VariantC4ADCAF15FN1FLJ00044FLJ16008GNG5hCG_1817987hCG_1981701hCG_2008076hCG_2008267hCG_201157hCG_2020343FLJ22688LOC286076IgA1Immunoglobulin heavy chain variable regionITIH1ITIH2KRT1KRT10KIAA0366KIAA0920KIAA1234KIAA1529MAGEB2MTDHMUC16MYOTNPTX1PLGGALNT2FAM83ELOC100131107RAB-RUPF3BRIMBP3Suppressor of cytokine signaling 3Testis specific kinase-1TTC34TPODBPZNF410ZnF_RBZ
Genes (51): A2M, ABHD11, AGT, ALB, APOB, ARID5B, C1orf87, C4A, COG7, DBP, DCAF15, DHDDS, EIF3J, FN1, GALNT2, GCAT, GNG5, HBZ, IGK, IL16, ITIH1, ITIH2, KRT1, KRT10, MAGEB2, MAGED4B, MLH1, MTDH, MUC16, MYOT, NOB1, NPTX1, NXF3, PAXBP1, PDE6A, PLEKHM2, PLEKHO2, PLG, PTPRG, RBAK, RIMBP3, RPS10, SACK1E, SERPINA1, TAFA5, TPO, TTC34, UPF3B, VAT1, ZNF215, ZNF410
